Paper: PMC11847045
Source: Rummagene, which extracts columns of genes from supplementary tables. Genes are given as human symbols even where the study used another organism, and not in the table's order.

Column: main.nxml-Table_2-DEGs
Genes (8): PIK3CD MAPK14 LRRK2 MAPK11 GATA3 STAT3 STAT1 MAP3K8
